Paper: PMC5024571
Gene lists read by software from the paper's tables and supplementary files (Rummagene). Names were converted to human gene symbols, whatever the organism studied; row order is not kept.

Column: v1.xml-Table_1-Gene
Genes (39): CCR5, CD28, COL18A1, CTLA4, CXCL12, CYP2D6, DLGAP1, EGF, EGFR, ERCC1, ERCC2, ERCC5, FGFR4, FLT1, FLT4, GNAS, GSTM1, HLA-DQB1, ICAM1, ICOS, IFNG, IFNW1, IL10, IL1B, IRF5, LTA, LZTS1, MC1R, MMP1, PADI6, PARP1, PDGFD, PIK3CA, TLR3, TLR4, TNFRSF1B, VDR, VEGFA, XRCC1
